Paper: PMC3725912
Gene lists read by software from the paper's tables and supplementary files (Rummagene). Names were converted to human gene symbols, whatever the organism studied; row order is not kept.

Column: 40064_2012_Article_15.nxml--Nearest_gene; 40064_2012_Article_15.pdf-4-Nearest_gene
Caption: SNPs significantly associated with POAG for the tests. Our previous study (Nakano et al. **2**)  Summary of 29 SNPs used in this studyZP4AHCTF1OSR1SRD5A2QPCTLRP2SP5GRM7UBE2E1ARPP21PLCXD2KIAA0922ADAMTS12HEATR7B2GLCCI1LOC285965KRT8P11GBGT1PLXDC2CHORDC1GRIA4TMTC2FLJ42392SEL1LRPH3ALTTC39CZNF175C20orf194ATXN10
Genes (26): ADAMTS12, AHCTF1, ARPP21, ATXN10, CHORDC1, DNAAF9, GBGT1, GLCCI1, GRIA4, GRM7, LRP2, MROH2B, OSR1, PLCXD2, PLXDC2, QPCT, RPH3AL, SEL1L, SP5, SRD5A2, TMEM131L, TMTC2, TTC39C, UBE2E1, ZNF175, ZP4
